Gene lists read by software from the paper's tables and supplementary files (Rummagene). Names were converted to human gene symbols, whatever the organism studied; row order is not kept.

Genes (21): CASP7 CHST14 ELFN2 EZH2 FNBP1 G3BP2 GANAB HABP4 KLF5 NOLC1 OGFR PCNX3 PRMT6 RGS19 SREBF1 TBP TP63 TPM4 ZDHHC16 ZNF629 ZW10
Column: pnas.2320835121.sapp.pdf-2-qRT-PCR

Paper: PMC11214090
